Source: Rummagene, which extracts columns of genes from supplementary tables. Genes are given as human symbols even where the study used another organism, and not in the table's order.

Genes (150): ADARB2 ADGRL2 ADGRL3 AFF3 ANK3 ANKRD30BL ANKRD36 ANKRD36C ARL15 ASXL3 AUTS2 BACH2 BCL2 BHLHE22 BICD1 CA10 CACNA1B CACNA1E CACNA2D1 CACNA2D3 CADM1 CALN1 CBLB CCBE1 CCSER1 CDH12 CDH13 CELF2 CHL1 CHN2 CLMP CNTN5 CNTNAP2 CRACD CSMD1 CTNNA2 DAB1 DCC DCLK1 DCX DLGAP1 DOK6 DPY19L1 DPYD DTNA EFNA5 ENOX1 EPHA3 EPHA5 EPHB1 ERC1 FAT3 FGF13 FIGN FNBP1L FRMD3 FRMD4A FRMD4B FRMPD4 FSTL5 GABRG3 GALNT18 GAREM1 GRIA1 GRIK2 GRIP1 HECW1 IGF1R IMMP2L KALRN KCNB2 KCND2 KCNH7 KCNQ5 KHDRBS2 KLF12 LHFPL3 LIMCH1 LINGO2 LRRC4C LRRC7 LRRTM4 LUZP2 MAML3 MAP2 MAPK8 MEIS2 MGAT4C MICU1 MLLT3 MTUS2 MYT1L NALF1 NCKAP5 NEDD4L NLGN1 NMNAT2 NPAS3 NR2F1 NRG1 NRXN1 PAK5 PBX1 PDE1A PID1 PIK3R1 PLXNA2 PLXNA4 PPFIA2 PRSS12 PTPN4 PTPRN2 PTPRO PTPRT RBFOX1 RIMS1 RIT2 ROBO1 RPL37A RPLP2 RPS24 SCN3A SEMA6D SETBP1 SEZ6L SGCZ SH3RF3 SHANK2 SHISA9 SLC16A7 SLC44A5 SLC4A10 SNTG1 SORBS2 SOX11 SOX4 SPHKAP SYN3 TAFA1 TAFA2 TENM2 TENM4 TSHZ2 TTC28 UNC79 VCAN VWC2 ZBTB20 ZFPM2 ZNF704
Column: 41467_2019_10765_MOESM6_ESM.xlsx-Sheet1-gene_names
Caption: PL that expressed SOX2, which is present in neural stem cells, astrocytes, and oligodendrocyte progenitors41–4**3**  Supplementary Data 3

Genes (149): ADARB2 ADGRL2 ADGRL3 AFF3 ANK3 ANKRD30BL ANKRD36 ANKRD36C ARL15 ASXL3 AUTS2 BACH2 BCL2 BHLHE22 BICD1 CA10 CACNA1B CACNA1E CACNA2D1 CACNA2D3 CADM1 CALN1 CBLB CCBE1 CCSER1 CDH12 CDH13 CELF2 CHL1 CLMP CNTN5 CNTNAP2 CRACD CSMD1 CTNNA2 DAB1 DCC DCLK1 DCX DLGAP1 DOK6 DPY19L1 DPYD DTNA EFNA5 ENOX1 EPHA3 EPHA5 EPHB1 ERC1 FAT3 FGF13 FIGN FNBP1L FRMD3 FRMD4A FRMD4B FRMPD4 FSTL5 GABRG3 GALNT18 GAREM1 GRIA1 GRIK2 GRIP1 HECW1 IGF1R IMMP2L KALRN KCNB2 KCND2 KCNH7 KCNQ5 KHDRBS2 KLF12 LHFPL3 LIMCH1 LINGO2 LRRC4C LRRC7 LRRTM4 LUZP2 MAML3 MAP2 MAPK8 MEIS2 MGAT4C MICU1 MLLT3 MTUS2 MYT1L NALF1 NCKAP5 NEDD4L NLGN1 NMNAT2 NPAS3 NR2F1 NRG1 NRXN1 PAK5 PBX1 PDE1A PID1 PIK3R1 PLXNA2 PLXNA4 PPFIA2 PRSS12 PTPN4 PTPRN2 PTPRO PTPRT RBFOX1 RIMS1 RIT2 ROBO1 RPL37A RPLP2 RPS24 SCN3A SEMA6D SETBP1 SEZ6L SGCZ SH3RF3 SHANK2 SHISA9 SLC16A7 SLC44A5 SLC4A10 SNTG1 SORBS2 SOX11 SOX4 SPHKAP SYN3 TAFA1 TAFA2 TENM2 TENM4 TSHZ2 TTC28 UNC79 VCAN VWC2 ZBTB20 ZFPM2 ZNF704
Column: 41467_2019_10765_MOESM6_ESM.xlsx-Sheet1-gene_IDs
Caption: PL that expressed SOX2, which is present in neural stem cells, astrocytes, and oligodendrocyte progenitors41–4**3**  Supplementary Data 3

Paper: PMC6588589
